Paper: PMC3622298
Source: Rummagene, which extracts columns of genes from supplementary tables. Genes are given as human symbols even where the study used another organism, and not in the table's order.

Column: evt029.nxml--Unnamed_0
Caption: HBG1, and HBBP1, and for HBB, included in LD region 1. As shown in **table 2**  Summary Statistics of Population Variation for the β-globin Cluster Genes Using the 1,000 Genomes Project DataHBBHBDHBBP1HBG1HBG2HBE
Genes (5): HBB, HBD, HBE1, HBG1, HBG2
